Paper: PMC2645959
Gene lists read by software from the paper's tables and supplementary files (Rummagene). Names were converted to human gene symbols, whatever the organism studied; row order is not kept.

Column: v1.xml-Table_1-Unnamed_0
Genes (7): AKR1C4, AKR1B1, AKR1C2, AKR1C1, AKR1C3, AKR1A1, AKR1B10
